Paper: PMC12214854
Source: Rummagene, which extracts columns of genes from supplementary tables. Genes are given as human symbols even where the study used another organism, and not in the table's order.

Column: 41598_2025_Article_8835.nxml-Table_1-Pattern
Genes (6): C6 C5 C2 C4A C7 C3
